Paper: PMC6863570
Gene lists read by software from the paper's tables and supplementary files (Rummagene). Names were converted to human gene symbols, whatever the organism studied; row order is not kept.

Column: pgen.1008461.s023.csv--consensus_locus
Caption: in S7 Table and immune GO terms associated with these genes are provided in **S8 Table**  Gene Ontology information for loci (including orthologues) in S7 Table that are associated with immune and antibody phenotypes in humans (hsapiens), mice (mmusculus), cattle (btaurus) and sheep (oaries) obtained using biomaRt.Column names are as for S7 Table, including the following: gene_id is the sheep gene ID; Species = species as previous; ensembl_gene_id is the gene ID within that Species; external_gene_name is the gene name for that species; description is the full gene name; phenotype_description is a description of phenotypes associated with the gene; go_id is the GO term identifier; name_1006 is the GO term name; definition_1006 is the GO term definition.(CSV)  Click here for additional data file
Genes (53): USP7, AKT1, UBD, TRIM15, OLFM4, AIF1, PIK3R1, AGER, BTNL8, HLA-DQB1, LTB, ADSS1, BAG6, GPSM3, BTNL2, C4B, CFB, HLA-DRA, HLA-G, TRIM27, HLA-DQA2, LTA, MICB, BTN2A2, TRIM10, DNAJA1, BTN3A3, HLA-C, FLOT1, HFE, LST1, RPL30, MOG, H2BC15, TNF, MICA, TRIM38, BTNL3, HLA-DQA1, FBXO9, TRIM26, BTN3A2, CD180, HLA-B, CIITA, HLA-F, NCR3, GNL1, TRIM31, HLA-A, C4A, BTN1A1, HLA-E

Column: pgen.1008461.s023.csv--gene_name
Genes (31): BTN1A1, HLA-DQB1, LTA, BTNL2, PIK3R1, MOG, TRIM15, BTN2A2, NCR3, TNF, FBXO9, CIITA, TRIM27, GPSM3, HLA-DRA, USP7, TRIM38, BAG6, TRIM26, CD180, HFE, FLOT1, LST1, OLFM4, GNL1, AGER, TRIM10, H2BC15, LTB, ADSS1, AIF1

Column: pgen.1008461.s022.csv--gene_name
Caption: S6 Tables, respectively. Information on genes and orthologues within associated regions are provided in **S7 Table**  Gene information in regions significantly associated with anti-Teladorsagia circumcincta IgA, IgE and IgG in lambs and adults, obtained from the Ensembl Gene build Oar_v3.1.94.Start and stop indicate the gene start and stop positions. Strand indicates whether transcription occurs in the forward or reverse strand. Gene_id is the Ensembl identifier for the gene. Gene_name is the gene name associated with the gene_id. Gene_biotype indicates the type of gene (i.e. protein coding, RNA etc). Orthologue is the gene name of orthologues associated with the gene ID, with orthologue count giving the number of unique orthologues. Consensus locus is the gene name or likely gene name based on orthology.(CSV)  Click here for additional data file
Genes (181): HMGN4, HAPSTR1, H1-6, CD180, GPX5, SIVA1, LY6G6D, H1-2, AGER, ABHD16A, MYH11, SNN, RAN, ZFP57, PRSS16, PLD4, XYLT1, PLA2G10, DHX16, FLOT1, SLC17A1, C6orf15, EMP2, CILK1, SLC17A4, VWA7, ZNF311, ABT1, CEP20, NUDT14, TUBB, PBX2, PARN, EGFL8, TRIM39, CPPED1, GSTA4, ATAT1, TNF, PPP1R11, AGPAT1, INF2, HSPA1L, HLA-DRA, BRF1, METTL22, GRIN2A, ZNF391, SCGN, H2BC5, MOG, RD3L, RNF5, SLC17A2, BFAR, GTF2H4, FKBPL, ZKSCAN4, PSORS1C2, GPANK1, SAPCD1, TRIM10, CCHCR1, NKAPL, ADSS1, CIITA, ABCC6, PPP1R10, BAG6, ZNF184, TMEM114, MPIG6B, NDE1, CLEC16A, IER3, TMEM179, PGBD1, BMERB1, ZC3H7A, EHMT2, DXO, TXNDC11, RBFOX1, OLFM4, GPSM3, H2BC1, ATF7IP2, TRIM26, H1-3, TRIM40, TRIM15, TDRD9, BTBD6, ABCC1, DDX39B, CSNK2B, GCM1, RMI2, VARS2, LY6G6F, PIK3R1, AHNAK2, MAST4, PPP1R18, NRM, H2AC12, NOTCH4, OR10C1, PRR3, CARHSP1, ERCC4, CDSN, RRN3, GSPT1, BTNL2, LSM2, AIF1, LY6G5C, CLIC1, TMEM186, ATF6B, LTB, NCR3, SLC44A4, C6orf47, BTN2A2, USP7, DEXI, TVP23A, SLC17A3, RPP21, NUBP1, WHR1, TRIM27, TCF19, LST1, ELOVL5, PDXDC1, PRM3, DDAH2, HSPA1A, LITAF, POM121L2, MDC1, BTN1A1, APOM, NEU1, DDR1, OR2B3, FBXO9, ABCF1, ZKSCAN8, PRRC2A, MRTFB, TEKT5, RSL1D1, ABAT, H2BC15, POLR1H, NTAN1, GNL1, HLA-DQB1, GABBR1, C6orf136, H2BC3, NELFE, OR12D3, NFKBIL1, TMEM14A, TRIM38, LTA, MCCD1, PRRT1, ATP5MJ, HFE, MARF1, PMM2, ZSCAN12, LY6G6C, MRPS18B, SFTA2

Column: pgen.1008461.s022.csv--orthologue
Genes (101): OR12D1, AKT1, TNXB, BTNL8, H4C9, OR2B6, MSH5, MICA, ZSCAN31, GSTA1, PCDH8, H4C15, TRIM31, OR2J1, TEX22, HSPA1A, NOMO1, HLA-A, H4C6, RNF39, JAG2, H3C1, POU5F1B, SNX29, TMEM121, HLA-DQA2, RPF2, VAMP8, H4C11, OR12D2, TNP2, BTNL3, DNAJA1, OR2I1, GSTA5, H3C3, MICB, ZSCAN16, SHISA9, GSTA4, HLA-B, H2BC1, SF3B4, BTN3A3, MUCL3, RPL30, ZNF322, OR2M7, ZSCAN23, NOMO3, H2AC16, ZSCAN26, OR2J3, CD99, LY6G5B, H4C8, H2AC17, OR2M2, H4C1, H1-4, GSTA3, BTN3A2, HLA-C, ASPG, TEDC1, CFB, H2AC13, HLA-DQA1, OR11A1, OR2W1, HLA-E, NOMO2, VARS1, CEP170B, H2AC11, POU5F1, C4A, CDCA4, GPX6, H3-7, CLBA1, OR2M3, C4B, OR2M5, H2AC7, OR2J2, UBD, HSPA1B, GSTA2, SKIC2, HLA-F, HLA-G, ZNF165, PPT2, TSBP1, KIF26A, H2AC14, H3C11, MPV17L, COX7B, OR5V1

Column: pgen.1008461.s022.csv--consensus_locus
Genes (279): GSPT1, PPP1R10, DHX16, H3-7, COX7B, LY6G6C, CEP20, HAPSTR1, EHMT2, MCCD1, SLC17A1, NEU1, GPX6, TEDC1, ZKSCAN8, C4B, SHISA9, ZSCAN23, ZNF322, GSTA1, GSTA5, GABBR1, VARS1, AKT1, BTN1A1, PCDH8, DDAH2, CARHSP1, TCF19, TEKT5, H1-2, CPPED1, H1-3, TRIM39, HLA-C, SCGN, PDXDC1, BTN3A2, H2BC15, C4A, NFKBIL1, ELOVL5, PMM2, TNP2, ZFP57, RPP21, FBXO9, PRRC2A, TDRD9, OLFM4, CDSN, TEX22, LTA, C6orf136, ZSCAN26, ABCC1, RD3L, PPT2, H2AC11, ABCC6, ZNF165, SLC17A4, MRTFB, NKAPL, OR2I1, PLD4, BAG6, CIITA, SLC44A4, INF2, H2AC14, ABAT, LTB, SF3B4, GPSM3, SNN, APOM, PARN, POU5F1B, OR2M7, CLIC1, NOMO1, POM121L2, VARS2, BTN3A3, MPIG6B, H1-6, GPANK1, SIVA1, GPX5, IER3, HSPA1B, MAST4, PPP1R11, H2AC17, SKIC2, LY6G5B, SLC17A3, NELFE, H4C9, GNL1, OR2J3, BRF1, TSBP1, LY6G6D, HSPA1L, AGER, OR2W1, LITAF, ZSCAN12, PLA2G10, GSTA2, HLA-E, HLA-A, OR10C1, TNXB, H3C3, ZSCAN16, CFB, MSH5, H4C8, OR11A1, RMI2, ERCC4, VAMP8, PBX2, RAN, TXNDC11, TRIM10, HLA-B, ZNF391, TRIM40, LSM2, HMGN4, SNX29, DDR1, RNF5, RSL1D1, PIK3R1, CLEC16A, H4C15, H2AC13, SLC17A2, ATAT1, GTF2H4, ATF7IP2, METTL22, DDX39B, OR12D2, BTBD6, TMEM114, MPV17L, RRN3, NRM, TRIM26, RPF2, OR2M2, AHNAK2, ATF6B, NOTCH4, TMEM121, CDCA4, ATP5MJ, OR12D3, TRIM15, HLA-DQA1, PPP1R18, RBFOX1, PSORS1C2, USP7, CD180, XYLT1, H2AC7, ABCF1, EGFL8, C6orf47, LY6G6F, C6orf15, MUCL3, GSTA4, BTN2A2, LY6G5C, NCR3, H1-4, WHR1, ZSCAN31, PRSS16, TUBB, KIF26A, MICA, PRM3, MOG, BTNL8, TRIM27, HLA-G, TNF, MARF1, H3C11, H2BC5, ZNF184, LST1, H3C1, DXO, FKBPL, ABHD16A, MDC1, OR5V1, EMP2, OR2J1, ASPG, NOMO2, PRRT1, HLA-DQA2, NUBP1, NTAN1, CILK1, AGPAT1, CLBA1, H2AC12, ABT1, HFE, VWA7, OR2J2, PGBD1, OR12D1, GCM1, OR2B3, CD99, GSTA3, H4C1, MRPS18B, ADSS1, MYH11, SFTA2, BMERB1, OR2M3, TMEM14A, MICB, POU5F1, ZC3H7A, NUDT14, H4C11, H2BC3, GRIN2A, RPL30, ZNF311, DNAJA1, NDE1, DEXI, TMEM179, JAG2, BFAR, RNF39, AIF1, HLA-DRA, HLA-F, UBD, BTNL3, H2BC1, TRIM31, HLA-DQB1, SAPCD1, HSPA1A, CEP170B, OR2M5, CCHCR1, H2AC16, H4C6, OR2B6, POLR1H, TMEM186, FLOT1, NOMO3, TVP23A, BTNL2, ZKSCAN4, PRR3, CSNK2B, TRIM38
